Paper: PMC10164021
Gene lists read by software from the paper's tables and supplementary files (Rummagene). Names were converted to human gene symbols, whatever the organism studied; row order is not kept.

Column: 11010_2022_Article_4584.nxml--Gene
Caption: brain (Table 1), which was also observed for the candidate drug gene targets (Table **2**)  Bortezomib, Everolimus and Fludarabine gene targets are overexpressed in gliomaBortezomibNFKB1NOXAAKTEverolimusMTORFludarabineRRM1POLA1DCK
Genes (7): AKT1, DCK, MTOR, NFKB1, PMAIP1, POLA1, RRM1
